Paper: PMC3415087
Source: Rummagene, which extracts columns of genes from supplementary tables. Genes are given as human symbols even where the study used another organism, and not in the table's order.

Column: JT2012-546915.nxml--PDI_homolog
Caption: C. elegans F47B7.2; human PDIA6 (p5), C. elegans TAG-320 and C. elegans Y49E10.4 (see **Table 3**)  Characterised protein disulfide isomerase and their C. elegans orthologsAGR2AGR3ERp27DNAjc10ERp29ERp46ERp44P4HBPDIA2PDIA3PDIA4PDIA5PDIA6PDILTTMX1TMX2TMX3TMX4TXNDC12
Genes (14): P4HB, TMX3, AGR2, TMX2, TMX1, AGR3, PDIA3, PDIA4, PDIA5, TMX4, PDILT, TXNDC12, PDIA6, PDIA2
